Gene lists read by software from the paper's tables and supplementary files (Rummagene). Names were converted to human gene symbols, whatever the organism studied; row order is not kept.

Genes (430): ADAM17 AJUBA AKT1 AKT1S1 AKT2 AKT3 ALK AMOT AMOTL1 AMOTL2 APAF1 APC APC2 APH1A APH1B AXIN1 AXIN2 AXL BAD BAMBI BBC3 BCL2 BCL2A1 BCL2L1 BCL2L10 BCL2L11 BCL2L14 BCL2L15 BCL2L2 BID BIK BIRC3 BIRC5 BIRC6 BIRC7 BMF BRAF BUB1 BUB1B BUB3 CASP3 CASP6 CASP7 CASP9 CCN4 CCN5 CCN6 CCNA1 CCNA2 CCNB1 CCNB2 CCNB3 CCNC CCND1 CCND2 CCND3 CCNE1 CCNE2 CCNF CCNG1 CCNG2 CCNH CCNI CCNI2 CCNJ CCNJL CCNK CCNL1 CCNL2 CCNO CCNT1 CCNT2 CCNY CCNYL1 CDC14A CDC20 CDC25A CDC25B CDC45 CDC6 CDC7 CDH1 CDK1 CDK2 CDK4 CDK6 CDK7 CDKN1A CDKN1B CDKN1C CDKN2A CDKN2B CDKN2C CDKN2D CHUK CIB2 CISH CRB1 CRB2 CRIP2 CRIPTO CSF1R CTNNB1 CTNNBIP1 CTNND1 DAAM1 DAAM2 DDR1 DDR2 DIABLO DKK1 DKK2 DKK3 DKK4 DKKL1 DLL1 DLL3 DLL4 DUSP1 DUSP10 DUSP16 DUSP2 DUSP4 DUSP5 DUSP6 DUSP7 DUSP8 DUSP9 DVL1 DVL2 DVL3 E2F1 E2F2 E2F3 E2F4 E2F5 EGFR ELL EPHA1 EPHA10 EPHA2 EPHA3 EPHA4 EPHA5 EPHA6 EPHA7 EPHA8 EPHB1 EPHB2 EPHB3 EPHB4 EPHB6 ERBB2 ERBB3 ERBB4 ESPL1 FBXW11 FBXW2 FBXW4 FGFR1 FGFR2 FGFR3 FGFR4 FLT1 FLT3 FLT4 FRMD1 FRMD6 FRZB FST FZD1 FZD10 FZD2 FZD3 FZD4 FZD5 FZD6 FZD7 FZD8 FZD9 FZR1 GNA11 GNAQ GSK3A GSK3B GSKIP HDAC9 HES1 HES5 HRAS HRK HUWE1 IGF1R IKBKB IKBKG INSR INSRR ITPKA ITPKB ITPKC ITPR1 ITPR2 ITPR3 JAG1 JAG2 JAK1 JAK2 JAK3 KDR KIT KITLG KRAS LATS1 LATS2 LFNG LIMD1 LMTK1 LMTK2 LRP1 LRP4 LRP5 LRP6 LTBP1 LTK MAD1L1 MAD2L1 MAP2K1 MAP2K2 MAP3K7 MAPK1 MAPK3 MCL1 MERTK MFNG MOB1A MOB1B MOS MST1R MTOR MUSK MXD1 MXI1 MYT1 NAIP NCSTN NF1 NF2 NFKB1 NFKB2 NFKBIA NKD1 NKD2 NOLC1 NRAS NTRK1 NTRK2 NTRK3 PALS1 PDPK1 PEA15 PIAS1 PIAS2 PIAS3 PIAS4 PIK3CA PIK3CB PIK3CD PIK3CG PIK3R1 PIK3R2 PIK3R3 PIK3R4 PIK3R5 PIK3R6 PKMYT1 PLCB1 PLCB2 PLCB3 PLCB4 PLCG1 PLCG2 PLK1 PMAIP1 PMEPA1 PORCN PRICKLE1 PRKCA PRKCB PRKCG PSEN1 PSEN2 PSENEN PTEN PTK2B PTK7 PTTG1 RAC1 RAC2 RAC3 RAD21 RAF1 RAP1A RAP1B RAPGEF2 RASA1 RASA2 RASGRP1 RASGRP2 RASGRP3 RASGRP4 RASSF1 RASSF6 RB1 RBL1 RBL2 RBPJL RELA RELB RET RFNG RHOA RHOU RHOV ROR2 RORA ROS1 RPS6KA1 RPS6KA2 RPS6KA3 RUVBL1 RYK SAV1 SENP2 SFRP1 SFRP2 SFRP4 SFRP5 SKP1 SKP2 SLC12A9 SLTM SMAD2 SMAD3 SMAD4 SMAD6 SMAD7 SMC2 SMURF1 SMURF2 SOCS1 SOCS2 SOCS3 SOCS4 SOCS5 SOCS7 SOS1 SOS2 SPRY1 SPRY2 SPRY3 SPRY4 STAG1 STAG2 STAT1 STAT2 STAT3 STAT4 STAT5B STAT6 STK3 STYK1 TAB1 TAB2 TAB3 TCF15 TCF23 TCF3 TCF4 TCF7 TCF7L1 TCF7L2 TEAD1 TEAD2 TEAD3 TEAD4 TEK TFDP1 TFDP2 TGFB1 TGFB1I1 TGFB2 TGFB3 TGFBR1 TGFBR2 THBS1 TIE1 TSC1 TSC2 TTK TYK2 TYRO3 VANGL2 WIF1 WNT1 WNT10A WNT10B WNT11 WNT16 WNT2 WNT2B WNT3 WNT3A WNT4 WNT5A WNT5B WNT6 WNT7A WNT7B WNT8A WNT8B WNT9A WNT9B WTIP WWC1 WWTR1 XIAP YAP1 YWHAQ ZFYVE16 ZFYVE9
Column: 13073_2016_313_MOESM1_ESM.xlsx-S4-symbol
Caption: or medullary thyroid carcinoma and a prognosis of 6 months of survival (amended to **1**)  Supplementary Tables: Tables S1-S11. See Additional file 2 for detailed table legends. (XLSX 144 kb)

Paper: PMC4888213
